Paper: PMC11148254
Gene lists read by software from the paper's tables and supplementary files (Rummagene). Names were converted to human gene symbols, whatever the organism studied; row order is not kept.

Column: fmed-11-1372495.nxml-Table_1-Gene
Genes (24): CASP8, DHX9, DTX4, IFI16, IFNA10, IFNA21, IFNA7, IKBKE, IL6, MAVS, MRE11, NFKB1, NFKB2, POLR1D, POLR2L, POLR3C, POLR3K, PRKDC, RELA, STAT6, TRADD, TREX1, TRIM56, XRCC6
